Paper: PMC13801463
Source: Rummagene, which extracts columns of genes from supplementary tables. Genes are given as human symbols even where the study used another organism, and not in the table's order.

Column: v1.xml-Table_1-Gene_Name
Genes (6): HMOX1 GCLC SRXN1 GAPDH NQO1 GCLM
